Paper: PMC9418234
Source: Rummagene, which extracts columns of genes from supplementary tables. Genes are given as human symbols even where the study used another organism, and not in the table's order.

Column: 41598_2022_14161_MOESM2_ESM.xlsx-Sheet1-Unnamed_18
Caption: n = 11, 6.2%, and others (n = 38, 21%) (Table 1, Supplementary Table **S2**)  Supplementary Table S2
Genes (60): EBF3, FOXG1, EPG5, MAGEL2, KCNB1, PDHA1, KMT2D, COL12A1, TUBA1A, WDFY3, CACNA1A, SETD5, PLP1, CACNA1C, ARID1B, SYNGAP1, ACTG2, ZC4H2, ITPR1, SCN1A, STXBP1, HPS1, PRRT2, IQSEC2, ELN, CLCN4, HECW2, ACTA1, KMT2A, ASXL1, PURA, MEF2C, GRIN2A, DPF2, SZT2, GNAO1, WDR45, SATB2, NIPBL, DDX3X, CHD2, CD40LG, SRCAP, CC2D2A, APTX, NACC1, RIT1, KRAS, GABRB2, GNPTAB, COL1A2, CHRNG, EFTUD2, MECP2, CASK, CAMK2A, TWIST1, GFAP, NF1, KCNC1

Column: 41598_2022_14161_MOESM2_ESM.xlsx-Sheet1-Unnamed_23
Caption: n = 11, 6.2%, and others (n = 38, 21%) (Table 1, Supplementary Table **S2**)  Supplementary Table S2
Genes (6): CC2D2A, GNPTAB, SZT2, EPG5, HPS1, CHRNG
